Paper: PMC8896342
Source: Rummagene, which extracts columns of genes from supplementary tables. Genes are given as human symbols even where the study used another organism, and not in the table's order.

Column: 13023_2022_2263_MOESM2_ESM.docx-0-Gene
Caption: GLIS3, HADH, HNF1A, HNF1B, HNF4A, IER3IP1, INS, KCNJ11, KLF11, NEUROD1, PAX4, PDX1, PLAGL1, and UCP**2**  Additional file 2: Table S2 Presents housekeeping genes included in the panel for nCounter-Nanostring analysis
Genes (7): ABCF1, ALAS1, EEF1G, GAPDH, GUSB, HPRT1, TBP

Column: 13023_2022_2263_MOESM1_ESM.docx-0-Gene
Caption: excess probes, the probe-target complexes are bound, immobilized, and aligned on the nCounter cartridge [**1**]  Additional file 1: Table S1. Presents information on the genes analyzed using the Nanostring nCounter platform, including the corresponding reference sequence and target position
Genes (18): ABCC8, APPL1, BLK, CEL, GLIS3, HADH, HNF1A, HNF1B, HNF4A, IER3IP1, INS, KCNJ11, KLF11, NEUROD1, PAX4, PDX1, PLAGL1, UCP2
